Source: Rummagene, which extracts columns of genes from supplementary tables. Genes are given as human symbols even where the study used another organism, and not in the table's order.

Genes (1140): PABPC1L PRELID1 RPS5 EPHA1 HMGN2 CDC25B H3-3B UGDH AXL MT-ND3 HNRNPM PPDPF RRM2 HNRNPA1 FLNA SPRY4 FBXL6 PABPN1 GTPBP6 COTL1 H2BC13 LSM10 FIP1L1 MORC4 AK2 LY6K C12orf75 MAT2A PSMB7 SMARCC2 RPL28 PRKCSH RRBP1 RAB1A U2AF1 SENP3 LDHB SOD1 SNTB1 RPL18 FURIN RPS24 PFAS PDAP1 PRNP MYOF NPEPPS RAB7A SAMTOR SRSF9 EZR ELP5 SRSF1 DUSP1 P4HB ARGLU1 RPL12 ZNF768 SHISA5 ARHGAP29 ATP5F1A ARHGEF2 TRIM44 PDIA2 CTSB ETS1 MRFAP1 TAF15 SF3B3 DYNC1H1 DDX39A RCC2 ARHGAP11A RPL3 UCHL5 CCDC9B CARM1 ZNF207 MRPS27 FAM50A MORF4L2 ABI2 CLIC1 KPNB1 SNRNP200 SEC14L1 RPL19 PHF23 BACC1 CRTC2 MLXIP TPI1 BOP1 HNRNPU STUB1 CDK1 ZC3H13 PRDX1 H3C14 SSBP1 FAM131A FAU CPSF6 PKM RPL15 PARP1 MAP1B MT-ND4 EPB41L2 RPL35A CDC16 SKP1 RRP1 RBM25 HRAS DOT1L TAF1D RDX ZC3H18 RPS16 ANKHD1 H2BC11 AKAP12 RRP12 WDR1 TBCA SMTN RBM39 USP9X NCOR2 DHX9 RPL37 BAZ2A TUBB2B GCN1 LMNB2 TFPT SOX12 RPS25 ATP5PD SORBS3 HLA-DPA1 ARHGAP5 VDAC1 AMZ2 MOK NIBAN2 RPS6KA4 H4C9 MYEF2 EIF4A3 KLF6 PDCD5 TUBA1C TM4SF1 SDF4 FAM241A AAMDC H2AZ2 ACTN1 PIEZO1 SND1 G3BP1 PROSER3 CLSTN1 TTLL3 TSPAN13 OCIAD2 USP7 S100A6 TCHP CNOT12 EMP3 RPS3 UBE2R2 TRIO WDR4 ERCC5 NASP FEZ2 KAT6A S100A10 CDH24 SEM1 GPS2 TOP2B SPCS2 STAT3 TACC3 S100A4 FLOT1 HMGB3 CTSC TUBB3 KDM3B STC2 SRRM1 HSPA6 EEF1G ATP5MC3 RPS14 TJP2 EIF3G ZFP36L2 RPL23 PABPC1 GNAS CTRC UPF3B NANOS1 ACTN4 MCM10 SNRPB MCL1 RPS9 PAF1 TRABD2A SNPH MAPKAP1 NAA15 ADAM9 VEGFA TBC1D2 UBL5 RPS28 NDUFB9 SPTAN1 PPP4R3B SHLD2 NFATC2IP ZYX SFRP1 MT2A CUL9 SMARCA4 RPS6 POLR2A CALD1 CYP51A1 BSG PSMD7 PTP4A2 ITPRID2 GTF2E2 OTUD5 FLII RNF187 VAMP2 AR RNF114 DDX5 NAA10 DDX54 ARF6 ESYT2 KLF5 UBE2K MZT2B RPS4Y1 LSM14A SPTBN1 SART1 GDI1 MATR3 AKT2 TWNK SH3GL1 MOV10 TRIM8 EDF1 LRRC41 YWHAH CCDC51 CSNK1A1 CD164 PTGES3 TMSB10 SRSF2 OAZ1 HSPA5 VKORC1L1 PA2G4 DCTN1 LAT2 MFSD12 GAPDH MRPL51 ATP5MF GTF2F1 RASA3 DRAP1 PPP1R14B PSMC1 PTMS PSMG1 GET4 HNRNPL MPZL1 ZFC3H1 TECR RPL18A TCP1 CIRBP DEK FKBP5 TMEM33 MT-CO2 UGCG ATP5F1B PANK2 METTL9 MRPS34 IGFBP3 HNRNPUL2 DCUN1D5 FSCN1 YWHAE NOP16 SERINC3 COPS6 KCNMA1 MYL12A NUMA1 ITGB1 ANKRD11 RPL39 DDX3X G3BP2 NUCLEOLIN REXO2 GLRX5 TCEAL3 PTMA GGNBP2 EID1 SERBP1 GTF2H2C SERP1 CHADL DAPK3 TEDC1 VIM CLTB HAGH ILF3 AP4M1 RACK1 UBA52 H3C15 SNX22 DECR2 RPL7 DTNBP1 MIS18A TPT1 PPM1B TSSK6 EMC7 NOP56 RPLP1 PPP2CB SAMD4A TPM1 CPNE1 KLHDC4 STX10 HSPA1B ETF1 H2BC5 HNRNPH3 MAP1LC3A MRPL3 CDC42EP3 CHD5 EPHA2 PABPC4 SAP18 MARCKS NOL7 HSP90AB1 NOMO3 SNRNP70 RAD23A PBDC1 AARS1 RPS27A EIF1 CCDC124 SLC25A6 GPATCH4 CCT4 SVIL SEC61A1 RMDN3 SMARCC1 AGAP3 KPNA2 CYC1 RGL2 NME4 LDOC1 NCLN H4C8 NOP53 TNFRSF12A TXNDC9 TFDP1 AATF POLR2E PSMD3 GPR3 SLC29A1 MRNIP FUS RPL35 FTL SOX9 GRINA GIGYF2 PTTG1IP TMEM203 RPL31 LRP5 CTSL CDK11A ANKRD28 CLDN11 H2BC21 TUBB6 BEX3 RBM42 GADD45A PES1 SH3BGRL3 KLC1 EDC3 EWSR1 TIMP2 RPS23 HIPK2 AEBP2 DIRAS1 CD74 TAB2 PDLIM1 RAN NME1 PCM1 CAPRIN2 DCBLD1 HNRNPA1L2 YARS1 DSE TUFM CDC37 EIF4B SLC16A3 MLLT6 NDUFS6 HSP90AA1 SRRM2 TUBA1B NAP1L1 NSUN2 NDUFAF8 HSPA1A MYH10 SIPA1L3 H3C7 HMGA1 PRPS1 DBN1 AKAP1 ANP32E CEP250 NOP58 MAPK8IP3 PER3 PITPNB RPL14 DSTN ENO3 FOXD1 GGA2 TDP2 HSF1 BCAR1 ATP6V0D1 TAGLN2 RTL8C OGFR FANCE INF2 EEF2K EEF1D TXNDC5 PRRC2C MFSD11 ERRFI1 FARSA NDUFS5 LGMN PSAP ECE1 COL6A3 MAP7D1 GSE1 BAG1 PFKP TOP1 RUVBL2 KIFBP PLIN3 IER3 WAC MMP14 CLTA MOGS FASTK UBE2S HNRNPD PPIG BAZ1B GSPT1 EMC1 UBALD2 AKT1S1 NUCKS1 PPIA CBX5 CYB5B HSPA8 CCT7 PKIG CANX PGD SUPT16H MCM2 CALM2 EIF3H TMED9 RFLNB GADD45GIP1 CHTOP UQCRHL TMPO RPL30 PPP1R12C SCRIB CKS1B CAV1 TBCB CENPB SRSF11 ABCF1 H2BC9 PPP1R7 ALYREF CD44 SON MAGED1 COX4I1 ATP2A2 RBBP7 MT-CO1 XPO1 CERS2 NALF1 DPYSL2 NUDCD1 SEPTIN9 H2BC14 PCBP2 FBL KHDRBS1 SLC1A5 PPIB ZNRD2 C5orf34 DNMT1 COPE HCFC1 TIMM44 ATP1A1 TNNT1 ADISSP LRFN4 MPRIP MRPL24 SRRT TCEAL4 VGF ELK3 RPS21 HNRNPDL ARL6IP4 FOXG1 ANXA2 DLGAP4 CNN3 SLC20A1 PGRMC2 INTS11 PTPN11 SLC2A1 RALY NFAT5 TSLIG3A SFPQ MCM3 EHD4 NPEPL1 NOAZFP LETM1 EIF3B ILF2 THOC3 TPM4 CAPNS1 MCM8 BTF3 H2BC18 RPL13 UBE2M ATP5F1D RASA1 H2BC17 CEP170B KCTD9 CLINT1 PLK2 ATP5MG RPL36AL TMEM109 PRC1 DDRGK1 RALB PSMD12 HNRNPA3 CC2D1A CCT5 SYNCRIP C9orf43 BICD2 UBB HK1 H2AC18 EIF3A CAMK2N1 GPX4 PARL SPATS2L HTATSF1 NRDC NFE2L1 LARP1 CAVIN3 NDUFB10 CRNKL1 ATP5PO MRFAP1L1 AURKAIP1 TARDBP CAVIN1 ACSL3 PRMT2 SMN1 CCM2 SGSH ATXN10 NOL12 EIF4G1 RNF167 TMEM70 YWHAQ PTBP1 ACTG1 EIF5AL1 UCKL1 RPL11 CTTN ENO1 HBE1 COMMD7 MYC EIF3CL MT-CO3 MBD2 PDCD11 LONP1 CALM3 GJC1 ADAMTS1 PYGB NDUFC2-KCTD14 RPS8 MARCHF2 MICOS10 RAI14 H2AC19 RNF11 CFAP57 RCC1 STK39 GNB2 OGA EIF5A CAB39 ANXA5 ABR ASNS STRAP TUBB NT5C PRPF31 BRCC3 HNRNPUL1 H2BC15 RUNX2 HMGB2 ACTB PTPN12 YKT6 ACTR3 PSMA7 AP3B1 RPS20 LTB4R2 ITGBL1 NDUFS1 HSPB1 HLA-DRB1 NPRL3 EIF3F DKK1 SAFB2 PXDN TPM2 NONO FBN1 CCDC12 MSANTD3-TMEFF1 KIF3B RPL38 SAMD4B TLN1 RAC1 MYH9 CNN2 COL1A2 PSME3 ARHGAP22 CCDC88A PYCR2 ITPRIPL2 CENPT EHBP1L1 ZNF12 ZCCHC9 ARHGDIA RHBDD2 MSN MT-ND6 LGALS1 NEDD8 SRSF6 ARFGAP2 YBX3 GNA11 PSIP1 LSM4 DYRK1B GNAI2 CAPN2 ATXN2L IFITM3 PALM2AKAP2 YLPM1 JSRP1 S100A11 TUBB4B PLEC KRTCAP2 UBE2D3 DENND3 STX4 HLA-DRA HERPUD1 OGFOD1 RPS12 BCCIP DDX42 BAP1 ALCAM MCM7 NME2 EPN1 RRAS SHC1 SPRED2 CRIM1 H3C3 AHNAK H1-2 TCF25 SRSF7 ACBD6 HSP90B1 EGR1 AAMP ANP32B RPL22 NOS1 INCENP HMGA2 CISD1 LMNB1 CORO1C MEPCE ABCA7 EIF2S1 SF3A1 PPP4C RPL10 ATAD3A ATP5IF1 FTH1 BUB1B PCNA CPSF4 UNC45B SPAAR DHX8 OSTF1 UTP6 MRPS26 SLC25A3 HNRNPA0 CALR EIF3C SNX3 H1-5 DEF8 SMC4 NUP62 EEF1A1 SEC63 CENPF ADAM15 LY6E LTO1 AP3D1 HAPLN1 PPP2CA MYO10 NPM1 PXN CIAO2B ABI1 DHX38 SLC30A5 NELFB ACTR2 MT1A CSTB EMP1 ELOF1 FEM1C HNRNPAB HEXIM1 TRAF7 EPRS1 FXYD5 FAM32A PLCG1 H2AC8 UBQLN4 DNAJA1 ARID1A HDLBP CHD3 DAZAP1 TNFRSF6B BMS1 KMT2D CFAP141 CCN1 PPP1CB HDGF WBP1 RSL1D1 MKI67 CREBZF FBRS ZNF513 LRCH4 HIF1AN CHMP4B STMN1 ITGB5 EIF4A1 ATN1 MAP4K4 H4C14 KDELR1 NOP2 CCNK NDUFA11 ZNG1F PDIA3 HYOU1 TIMM13 NDUFAF2 ARL6IP1 SLC38A2 HSPD1 CTTNBP2NL C1orf159 SRSF3 TPCN2 CACTIN ZNHIT6 H2BC12L DDX24 DQX1 CLEC2L DALRD3 AIFM1 MYBL1 TMX4 LRRC59 CDC6 NFIC HNRNPA2B1 MYL6 CCDC85B CITED4 MYBBP1A KHSRP H2BC12 PDIA6 C11orf68 RPL37A RPL8 CAV2 MDH2 RPL41 VHL FTSJ3 AMDHD2 TCEA2 TRIR RPL29 PFN1 SAE1 FXR1 GPI RPS27 RPLP0 RPL6 PPM1L SNRPD2 CLTC H2AJ TOP1MT HYPK TRIM28 C12orf57 YTHDF3 HLA-DRB5 NMD3 TUBA1A ANKUB1 RPS4X RPL5 MAPKAPK2 HLA-C TCEAL9 DLC1 THOC6 SNRNP25 GOLM1 SMN2 HLA-B PPM1M PLAUR SRM CHCHD2 ARPC5 RPL27A CA9 SLC52A2 LAMB2 TGFB1 PELP1 AURKA EIF2AK1 MPC2 HAPSTR1 NOMO2 APP CNOT6 CEND1 UCK2 CYCS PWP1 RPL4 H4C12 H1-4 NACA PPP4R3A FEN1 NUMBL NUP210L PNN PRDX5 H2BC3 EMG1 RTN4 SLC25A10 H4C1 CUTA SPARC TRIM41 VAT1 JUN AHSA1 CCN2 DYNLL1 ZEB2 RBM3 IRAK1 PHF1 CDC73 MAPRE1 NTSR1 SLC25A5 PPP1CC YBX1 CSNK1E BRD9 NUDC ATP6V0C ARIH1 SAFB H4C5 TMEM259 ZBTB38 FHL2 PRPF38B WDR26 PSMD4 AHNAK2 QSOX1 SLC3A2 PPP1R18 TMSB4X FASN ERICH1 UQCRH RERE ITGB1BP2 EIF4G2 H4C2 NARS1 SPSB1 H3C2 DNAJC8 ARFGAP1 SACS STC1 NOP10 IK HK2 MTCH2 BYSL BRD4 CFL1 H2AC16 LMAN1 UBC LMNA RPS2 TGOLN2 RPLP2 UBE2V1 DKC1 TUT7 LOX DCBLD2 ATF4 RPS18 PGAM4 SEC11A GRAMD2A LDHA UBAP2L RAB11FIP3 FBXO17 SART3 HNRNPK TCF3 RPL36A SUPT5H IFT54 EIF1AY SLC66A1 NCKAP1 HNRNPH1 MRPL2 IGFN1 PSMD2 UBXN1 SPATA1 SESN2 CCND1 SREK1 EEF2 C9orf78 DYRK1A MACF1 MZT2A ALDOA ATP6V1C2 EIF5B ANPEP SUPT6H POLR2L GPX1 ZFP36L1 KANK2 TPM3 HSPA9 SF1 SLC25A51 PICALM RPL36 PRRC2A AMH SET
Column: mmc1.xlsx-Esteve-Puig_Blood_2021-Unnamed_0

Genes (575): SSBP3 PLCD3 SRSF3 CTSA FBXO32 LMO4 PTMS RAI1 SZRD1 SLC19A1 NPLOC4 PDSS1 GIPC1 EI24 ADNP CYREN KIF3B ABHD12 NUP155 ATP5F1D ESYT2 MZT2B BTBD2 PRPF8 PACSIN3 PPM1A SUFU NEDD8-MDP1 SSBP4 SLC39A13 ALDOA SLC25A11 NECTIN3 SF3A3 UBXN6 SMPD4 HMGB2 NRARP PAPOLA SMDT1 GGNBP2 NR2F2 HMGB1 GTF2IRD1 FHL1 MEIS3 BMAL2 RANBP1 FTH1 YY1 MXRA7 ADD1 COPE NFE2L2 NOTCH3 YTHDF1 PCSK1N ATP2A2 ACADVL GYPC MACROH2A1 UBTF OSBP MZT2A CALM3 PITX1 KMT2A PRCP OBSL1 RNPS1 PRKD2 ZC3H7A ENAH EIF4E SENP3 TMEM259 CYTH3 VKORC1L1 FBLN1 FBRSL1 BOP1 OSGIN2 RHOQ PPP2CB SRP14 LRRC8D MARVELD1 PPP1R12A PPP2R2A RRAS2 PTPRS DNAAF5 YBX1 NXPH4 DGCR2 STK40 UBE2B EBP DYNLT1 CPSF4 RAB6B GRAMD1A ZNF768 ANKRD11 DDX5 PDCD4 CEBPA AP1S2 VPS72 MAPRE1 SPAG5 EIF5A LDHA FGFRL1 NPAS1 EHD1 ALCAM SRSF1 FLT4 PSMC1 MLEC MAP4K4 SPTBN1 EXTL3 PRC1 RB1 SUGT1 OTUD1 GRK2 OGFR ARF4 MRPL24 SYPL2 MGAT4B CNOT7 UQCRQ TSR3 POLD2 JAG2 LSM12 HMGB3 TEAD1 PARVB CARD19 PAWR NR2F1 CDKN2C RNPEPL1 MBD3 NCLN EPN1 USP22 PRPS1 SGCB HCN2 SOX12 ANP32B TPRN ABCC4 CAMK2N1 KIAA1549 UTF1 PITPNC1 ALYREF FOXG1 TALDO1 NUFIP2 HNRNPL MRPL10 ELAVL1 LRRC8C SHISA5 HRAS GKAP1 BEND4 PCBP1 ME1 CHKA BBC3 ISCU ECI1 PRR13 RANGRF UBE2Q1 IGFBP2 EEF1G PHF19 BRIX1 CABLES2 CUL3 PRKX PRMT1 AKT2 RAB40B ASAP1 SMARCC1 UBE2S GID8 BCR ZBED4 FASTKD4 CBFB EIF4G2 ZNF703 PTPRF MFGE8 AUTS2 SETD5 AIP TBC1D15 HEBP1 RRP36 KLF16 SLC27A4 COMTD1 INTS11 RANBP9 CCND3 TAF4 THRA GNB2 TBC1D14 PCGF2 SELENON NDUFA8 REEP6 MAP7D1 SUPT16H FUCA2 PRDM4 ZMYND19 FEZ2 CHUK VAMP2 SOX18 RARA H2AZ2 NOMO3 PTP4A2 MMD NPM3 NPEPPS TRNP1 FAM32A PATZ1 RBPMS2 CIB2 TAF10 GABARAPL2 HNRNPA0 AMFR ADM2 TUBB4A SLC7A2 CARS2 G3BP1 MAP2K2 SIK3 GSR RAB11FIP3 DACH1 NSMF CHST14 CD81 LRRC42 SPPL3 TTC3 CBX4 TBKBP1 MAPK3 SLC25A35 MCMBP NLN HOXB4 IGFBP4 SLC44A2 NOMO1 EPHB4 NUP188 MARCKS EPB41L3 SCAF1 DIAPH1 RBM4 BRI3 SCARF2 SBF1 C11orf96 PRMT5 PIAS2 PREP SUMO3 INTS7 MYH9 ARHGAP17 PRKCD NFKB2 SLC6A8 COPG1 CYCS FOXD1 ATP6AP1 ODC1 STRN4 ZNF580 STRBP LSM7 CCNL2 SERF2 PPP3CB H1-10 FADS1 EFTUD2 HDGFL2 CGGBP1 KLC1 KDSR KIF7 SUGP2 CDK2AP2 FBF1 SPEN CHMP4A KLF11 CCDC85B SFSWAP PDPK1 CLCN7 UBE2A SARM1 RCOR1 DYNLRB1 KLF13 AMZ2 CPSF7 MAN2B1 ZNF865 TBX1 KDELR2 NFATC2IP FAM120A NSMCE4A HOXA11 DOCK6 MORF4L1 NUMBL YME1L1 ALKBH5 PTP4A1 WIPI2 LAMP1 PITPNA KPNB1 NTN1 JMJD8 MAPKAPK2 TIPRL FAM219B RAP2A CSE1L BTF3 TOMM40 PDXK PAQR3 DSP NEDD8 SNF8 TEAD3 ZFAND3 PGLS COPA CKS1B PALM GRB10 THOC7 EXOSC8 RALBP1 MICOS10 CCDC12 BRD7 SLC25A1 QRICH1 TRRAP TRIOBP UBAP2L PPIF UBE2R2 GEMIN4 OGA NECAB3 ATP1A1 TAF5L EIF1 PNMA6A ATF5 CARM1 HES6 OGFRL1 PDF NETO2 TRIM11 ACOT7 SLC25A24 BOD1 POLR2E WEE1 COTL1 CHCHD10 PPP1R7 HSD17B10 RB1CC1 KCTD12 YBX3 TIMMDC1 PHC2 CUL4B RABEP1 PPP1R12C CKS2 PPP1CC PARVA SMNDC1 SF1 QKI MAP1LC3B CAB39 DBNL GNAS GAL GSK3A PDE6D CCN1 SND1 NUPR1 ERFE CRTAP STK24 AKAP1 AFF4 MBOAT7 RIOK3 CDT1 PIGH CCDC71L LIMK1 ROCK1 TFDP1 METTL17 TIMP2 MTSS2 EIF3B MARK4 MEX3D CREG1 PHF20L1 ZNF207 TP53BP2 VEGFB ZNF783 YWHAB CSRNP2 MEF2D DDX42 CLSTN1 MTA1 MMP24OS SERP1 CCNE1 HYPK HDAC5 SVBP UBB STAU1 USP14 ASCC2 MED26 PTPRU TLK1 LETM1 CUEDC1 S100A10 SON E2F1 CDIPT NMT1 EWSR1 TMEM214 ATP5MC3 NBL1 WSB2 SLBP CDK2AP1 NEBL DDAH1 TTYH3 CHPT1 ERF CCDC85C LYN KIF1C CASKIN1 CASP6 SEMA6B BCL7C MDK PSMB4 KAT2A ATP6V0C SEC61G UBALD2 TRAM1 SLIRP UROD IP6K2 ATP5MF PDCD7 ASXL1 PAK1 EEF1A2 KIF2A GTPBP1 CADM2 RPS20 RNF145 TXNDC5 HMGN2 EIF4E2 ACBD6 ZFP36L2 IGSF8 ACTN1 DDX1 GNB1 XPO6 PTOV1 MAP2K5 MRPS26 GANAB SOX4 GINM1 KIAA2013 TOB2 DUS1L CENPV ZNF358 SF3B3 SLC25A33 METTL9 KHDRBS3 MXI1 LARP4B CKAP4 ZIC2 AP2M1 PHF10 AGTRAP TYMS ERGIC1 SRSF7 DRAP1 ABT1 DGAT1 RPS17 MAGT1 DOCK7 MAZ GPM6B TLCD1 FAM50A EIF3J RAB14 BRI3BP MTHFD1L PPP2R5C DIPK1B
Column: mmc1.xlsx-293T_Li_NCB_2016-IDUA

Genes (867): MRPL33 LUC7L2 RTCB MRPL42 TM9SF2 TARS1 RAB11A RPL5 SRSF5 FAU GNL3 TCP1 JOSD1 TMEM14B RPL13 GTPBP3 JPT1 MRPS28 CDC42EP1 HNRNPUL1 RETSAT DHX36 GPX1 DMAC1 MGST2 SEC61B ATP5F1A HINT1 SEC61G HSPA5 H3-3A IP6K2 MCM7 C12orf57 MMADHC MTHFD2 OCIAD1 FBXO11 OGT SZRD1 SLC1A5 RPL10A SNRPD1 NOP53 DNAJC8 UBL5 NUTF2 CST3 GTPBP1 COPZ1 EIF4G2 MRPL20 PSMB1 ARIH1 PLS3 NRG1 CDV3 HDAC2 TAGLN2 PRPF19 MARCKS RHOB SNRPB2 AIP KCTD15 BCCIP ELP2 EEF1D ZNF503 ATP5PD FUBP1 ERGIC3 B2M BOD1 TIMM9 KPNB1 HNRNPD TCOF1 NFKBID RBM14 PSMD4 PPDPF RPS27A EIF3F GLOD4 EIF3G GTF2F2 IDH3B BTF3L4 SFPQ ACVR2A PPIA CALM3 NPM1 UBE2B NDUFAB1 SLC38A2 SRSF7 MRPS33 HSD17B12 DYNC1H1 APEX1 PRPS1 SMC1A OS9 EIF3I MCL1 RPL38 SNRPF SHMT2 RPS27 EEF1B2 SRP9 PTOV1 TPT1 FANCI ZRANB2 NKAPD1 NPC2 UBA1 GPS1 CDT1 TUBG1 GABARAP RPSA NOP56 CSNK2B ATF6 CHST8 CUTA IFNAR1 MCTS1 RPL31 DRAP1 KPNA2 HSPA1B SNX17 RAC1 CBX5 DNAJA1 HMGA1 TMA7 H3-3B PPP6R3 STARD7 CNIH1 PSMA4 GNB1 SNRNP200 PSMD13 TUFM ATP5MF OST4 RPS19 AARSD1 XRCC5 PFDN5 MED6 RPS6 CCT2 NCAPH2 IRF3 GABARAPL2 C1QBP HNRNPH3 EIF1B DAP3 MRPL3 DDX5 NDUFB5 MRPL51 DUT PMAIP1 MRPL55 PSMA1 RPS28 PFDN6 NUP43 PPP2CA RPS16 HNRNPA0 PTMS YIPF3 RPS3A USP1 AHCY CTH MAPRE1 H2AZ1 MSH2 ASNS PPP1R14A BRK1 INTS8 HNRNPM NCAPD2 KDELR1 CCT7 EXOSC2 GAPDH GLO1 CDC5L TBKBP1 KARS1 GDI2 MORF4L2 RNF138 STMN1 ATP6V1F RPS2 PPP1R7 MCM5 NDUFAF4 NACA2 RPS12 TRIR H4C15 SF3A2 RPS5 TMEM14C RPS13 PKM ATP5F1D RBIS PRDX6 MIF ATP5ME LDHB TIMM17A PPA2 RACK1 HLA-A PRAF2 H1-2 DSTN NDRG1 MCMBP RDX GOT2 SMYD5 DAZAP2 LMNB1 EEF1A1 MRPL22 DEK PPIH SKP1 NACA PEF1 PRDX2 SSR3 ENY2 TAF15 RPL15 TFG SND1 RCC1 RPL12 EIF2S3 ECI1 NEDD8 HMGB1 MRPL47 C11orf58 NOL7 ARHGDIA TMEM50A HNRNPL LHFPL2 PRIM2 NDUFAF3 BUB1 EIF3C USF1 SPCS2 RAC3 CPNE1 SLC39A7 EXOSC1 PSMB2 EIF1 NOLC1 UQCRH MAZ COXFA4 PCBP2 EIF4G1 HSBP1 EIF4A2 EIF3D LUC7L3 PSMB7 CKS2 PFN1 NDUFA1 AKR1B1 RPS21 PPP2R5D HAX1 PRDX3 TOMM22 STOML2 UBE2D3 CLNS1A TPX2 SKIC3 WDR26 CHCHD2 MRPL52 RPL7 H2BC5 HMGN1 HDLBP PARN ENTREP3 CSE1L EIF3E GAR1 NDUFS1 HNRNPU ATP5MC3 HNRNPC COX8A ESS2 RPS15A MRPL9 SNRPD2 SMC4 SERP1 BSG PSAP RPL9 UQCRHL TROAP DIS3 HLA-B ESD ELOF1 CHTOP HNRNPA1 COX6A1 SKA2 UQCR11 MGST3 NAP1L1 RBX1 PSMD14 EIF6 APOBEC3C SEC22B MYL6 NR2F2 CPSF3 SERBP1 EMC4 RPS29 DDRGK1 RBM3 EWSR1 PARK7 MRPS18B HNRNPK RPL41 NDUFC2 TCEAL8 ENSA HOXB9 TALDO1 SFSWAP HLA-F ZFAND5 PRR11 DCTN2 ACTR2 PPP1CC ATF3 H2AC25 PRRC2C SMO GANAB SLC25A36 COX7C YWHAZ ANAPC11 PEBP1 TOMM7 PPP4C IMPDH2 SNRPE CANX AMOT JUN PRPF38A CKMT1A POLA2 SNRNP70 RPL14 FTH1 SELENOF SOD1 HNRNPH2 PSMA5 HIGD2A DBI RPL7A RPL27A HES1 CHRNA4 CALM2 PIH1D1 DSN1 TSC22D3 GSTCD CHCHD10 U2AF1 GTF3C5 NDUFS5 TMCO1 YBX1 SF3B1 RPL19 TARDBP PABPC1 BPNT1 CSTF3 MAP2K2 CLTA NDUFB4 RPL23A UQCC1 COX5A LRPAP1 PGK1 CKB FKBP3 BIRC5 PQBP1 SSB RPS9 ATP2A2 CASC3 SF3B5 ANP32A KRTAP19-1 VPS25 TUBA1B HMGN2 PYCR2 SUMO1 TUBA1A AZIN1 PTBP1 CD63 ZWINT PHB2 PTMA TMX2 PNRC2 TRA2A RPLP0 AKIRIN2 RPL34 ATP5MK PHB1 ERH CD164 SERF2 APRT TMED10 TIMMDC1 EIF4H HPRT1 COX5B WDR83OS GSPT1 ZNF768 DLST RFC4 SSR4 FSTL1 PRCC VIM HEY1 HNRNPA1L2 EIF4EBP1 PARP1 MIS18A CCNG1 MAGOH PRPF31 RAN PRDX4 BZW2 TFRC NDUFA7 PDS5A NME1-NME2 ILF3 UQCC5 XRCC6 KDM6A WBP2 EIF1AX DYNLRB1 ACTG1 UBB RTL8C ZMYND10 RRM2 SAP18 DHRS4 PPA1 LMO4 RABAC1 PCLAF RPL4 CCT6A PSMB5 ACADM YBX3 HMGB2 TUBB4B HNRNPH1 ATP6V1E1 RPL6 WDR75 NDUFAF2 LRFN4 NDUFA13 PSENEN COASY UBXN6 OLA1 HSPA8 RPS7 DAD1 BAG6 NDUFV1 GNAS RARS1 CDK6 HDAC1 H1-10 PSMB4 ARF4 UQCR10 HADH SEPHS2 NME4 PMPCB RPS14 ATF4 UBAP2 ALYREF PDAP1 RPL24 GPI GSTP1 ENO1 RALY CDC37 MZT2A CAMK1D PPP1R15B SDHC RPS11 PFKP ATP5F1B PSMC4 PMF1-BGLAP FBL ARPC3 NDUFB11 SNRPG TRMT112 RRM1 NME1 H4C14 MICOS10 SF3B6 DMKN PABPC4 NPDC1 PHF5A RNF182 RPS25 TOP2A NDUFB6 NONO NMT1 AURKB HIRIP3 RBM5 ALDOA NUCLEOLIN SEC11A FAM50A UQCRQ CDK2 CAPNS1 HSP90B1 NVL TXN UBC HSP90AA1 RPL39 RPLP1 CDK4 KHSRP ARFGEF3 SSBP1 MAD2L1 RPS15 RPL29 CD2BP2 ATP6V0C MRPL21 UCHL1 HMGN5 RPS3 CHD3 RPL18A PMF1 CCT4 CYCS RBMX WDR77 CSDE1 CNBP RPL23 RPS4X RPS18 TMSB10 GNG5 ATP5PO YWHAQ HNRNPAB PNN ALDH7A1 BOLA2-SMG1P6 ILRUN RPA2 PCNA RAB2A POLB RPL28 PERP MAGOHB MAGED1 FBXL3 RCC2 EEF2 RTN3 SSR2 RPL3 TPI1 STC2 HSPA9 TXN2 MDH1 RPL36 MKLN1 EIF4A3 TCEAL9 TMBIM6 SNU13 RAD23B NDUFB9 PSAT1 LENG8 SLIT2 RPS10 SNRPB R3HDM2 RADX SNX5 STYXL1 ZIC2 PFDN4 CHID1 PLSCR3 CBR4 ATP5PB DNAJB6 TMEM258 POLR2E ERLIN2 ARPC1A NDUFA2 TBCA ERP29 EXOSC8 PSIP1 LSM7 EIF3L FTL NPM3 STRAP BEX3 DDX17 TUBA1C PSMD11 RPL35 ANP32B RPL10 RPS10-NUDT3 ACO2 PSMD10 CPE DYNLT1 RPL8 H2BC12 MRFAP1 MRPS21 SF3B3 CTDNEP1 ACTB EMG1 GNL2 SEM1 RSL24D1 RPL22 CHD4 RRAGC UBA52 STIP1 NSL1 CCNI RBM26 ACTN4 SNRPA SYNCRIP ROMO1 TFAP2A MACROH2A2 YME1L1 COX7B SLC25A5 RPL32 CALR PLRG1 COMMD6 ATP5IF1 PSMB6 SLIRP LSM5 RAB8A RAB1A FARSA EPRS1 TOMM20 NHP2 FUZ ATP1A1 EEF1G TPMT COMMD4 H4C3 NEDD8-MDP1 DHX15 KCNK3 RPS24 RPLP2 GMPS NASP RPL17 CCNB1IP1 MRPL12 MORF4L1 PRKCSH SUMO2 UBE2G2 POLR2L BTF3 SART1 EEF1A2 ACAT1 UBE2M EIF3H DCTPP1 NME2 ARF1 CKMT1B CS MTPN RHOA C8orf58 TSFM TAF7 FABP5 RPL26 RPL18 SUPT6H ZNF771 MRPL17 TOMM5 GLA RPL35A RNF187 SUB1 GRHPR COX6B1 TP53 RPS8 OAZ1 PICALM ADSL CCDC47 RPS23 TSNAX SHISA5 COX4I1 SMIM26 CACYBP IPO8 ATP5F1E NUP133 RSL1D1 H4C2 HSPB1 MPI GSTZ1 MAX TATDN3 BZW1 NOL11 FOXC1 CKS1B SERINC1 MED28 RNASEH2A MAF DDX21 SAR1A TRIM28 MRFAP1L1 ZNF207 EIF3M STEEP1 FOXO4 CCDC167 CCNK PPIB MTHFD1 ZNF146 KHDRBS1 SLC25A6 SOX4 SMNDC1 COX6C HNRNPA2B1 VBP1 CENPH CA2 ALAS1 SFXN3 NDUFV3 GTF2H3 SLC16A1 ARL6IP5 LONP1 EIF5A RBBP4 ST13 ARAF NUCKS1 ATP5MF-PTCD1
Column: mmc1.xlsx-Grozhik_NC_293T_2019_Table_6-Unnamed_0

Genes (8): ATP5F1D RPS10-NUDT3 RBM3 MAGED1 TRIM28 CPE HSPA8 CKMT1A
Column: mmc1.xlsx-Grozhik_NC_293T_2019_Table_6-Overlap

Genes (200): GYS1 PGK1 DPYSL4 GALE GYS2 SOD1 CLDN9 ISG20 ANG SAP30 GMPPA SLC35A3 GUSB GPR87 NASP KIF2A ENO2 TALDO1 FBP2 HSPA5 AK3 SLC25A10 ADORA2B B3GALT6 PPIA P4HA1 STC2 GPC3 CENPA ENO1 CYB5A HMMR HK2 BPNT1 HS2ST1 UGP2 DEPDC1 CTH CITED2 LCT SLC16A3 ME2 GLRX PYGB GOT2 MIF GMPPB HAX1 PSMC4 SPAG4 GLCE NT5E B4GALT1 PKM PRPS1 HS6ST2 PDK3 B4GALT4 B4GALT2 B3GAT1 LHX9 DCN CXCR4 RRAGD XYLT2 FUT8 HDLBP CACNA1H ALDOB PGM2 CLDN3 PGAM1 B3GNT3 EGFR CASP6 ERO1A GCLC NSDHL SDC3 ELF3 CDK1 CAPN5 G6PD GPC4 TPI1 DLD PPFIA4 QSOX1 SDC1 PYGL AGL KDELR3 VLDLR RARS1 SLC37A4 AURKA STMN1 MET CLN6 TGFBI PLOD2 RBCK1 IDH1 STC1 PHKA2 MERTK ANKZF1 CD44 NDST3 ZNF292 GFPT1 LDHA EGLN3 COL5A1 EXT2 PMM2 CHST6 GNPDA1 DSC2 AGRN CHST12 IDUA DDIT4 IL13RA1 PGLS PC LHPP FAM162A SRD5A3 COG2 BIK MXI1 MED24 VCAN KIF20A SDC2 ALDH7A1 ARTN IRS2 PFKP MPI NOL3 PFKFB1 CHPF2 PAXIP1 P4HA2 VEGFA TGFA GOT1 ME1 ARPP19 B3GAT3 ALDH9A1 ECD IGFBP3 CHST2 MIOX SDHC ALG1 B4GALT7 GALK1 NDUFV3 TPST1 GALK2 SOX9 GAL3ST1 TXN TFF3 COPB2 TPBG CHST4 ABCB6 ALDOA MDH2 POLR3K PPP2CB FKBP4 PAM IER3 CHPF TKTL1 RPE AKR1A1 GPC1 PKP2 GAPDHS EFNA3 EXT1 AK4 MDH1 CHST1 NANP PGAM2 PLOD1 GFUS GNE ANGPTL4 LDHC HOMER1 SLC25A13
Column: mmc2.xlsx-Glycolysis_genes-Unnamed_2

Paper: PMC12254773 (part 2 of 2)
